Gene lists read by software from the paper's tables and supplementary files (Rummagene). Names were converted to human gene symbols, whatever the organism studied; row order is not kept.

Genes (10): PTN SPRR3 ADH7 LRRN1 CTHRC1 KRT7 ZNF703 TENM2 CALB1 FERMT2
Column: v1.xml-TABLE_1-Gene_Symbol

Paper: PMC3105253
